Paper: PMC5739506
Gene lists read by software from the paper's tables and supplementary files (Rummagene). Names were converted to human gene symbols, whatever the organism studied; row order is not kept.

Column: ppat.1006745.s003.docx-0-Primer_name
Caption: Paisley, UK. Primer sequences for all target cytokines and housekeeping genes are enlisted in **S1 Table**  List of primers used for real-time PCR.(DOCX)  Click here for additional data file
Genes (6): TGFBR1 IL2 IL10 GAPDH CTLA4 TGFBR2
